Paper: PMC10641518
Source: Rummagene, which extracts columns of genes from supplementary tables. Genes are given as human symbols even where the study used another organism, and not in the table's order.

Column: main.nxml--Gene
Caption: Adapters of p97 exhibit striking structural and functional diversity (Fig. 3 and **Table 1**)  Human p97 adaptersVIMZFAND2BANKZF1ASPSCR1 (UBXN9)ATXN3STUB1DERL1 (DER1)DERL2 (DER2)FAF1 (UBXN3A)FAF2 (UBXN3B)AMFRRNF31SYVN1NPLOC4NUB1YOD1UBXN2BNSFL1C (UBXN2C)PLAANGLY1RHBDD1UBXN1 (SAKS1)SPRTNSVIPTEX264UBE4BUBXN6UBXN4UBXN10UBXN2AUBXN11 (SOC)UBXN8UBXN7UFD1 (UFD1L)VCPIP1SELENOS
Genes (27): AMFR ANKZF1 ATXN3 NGLY1 NPLOC4 NUB1 PLAA RHBDD1 RNF31 SELENOS SPRTN STUB1 SVIP SYVN1 TEX264 UBE4B UBXN10 UBXN2A UBXN2B UBXN4 UBXN6 UBXN7 UBXN8 VCPIP1 VIM YOD1 ZFAND2B
